Source: Rummagene, which extracts columns of genes from supplementary tables. Genes are given as human symbols even where the study used another organism, and not in the table's order.

Genes (5): ADH1B, APOD, DLX2, OGN, SYT1
Column: 12859_2019_Article_2685.nxml--Gene_symbol
Caption: subjects affected by Lum A breast cancer. Five genes resulted significantly differentially expressed (Table **1**)  Differentially expressed genes in obese compared to lean cancer patientsOGNDLX2APODADH1BSYT1

Genes (50): ABTB2, ACAA1, ACAA2, ACAD9, ACADL, ACADM, ACADVL, ACP1, ACP2, ACP3, ACP5, ACP6, AKR1A1, ALDH1A1, ALDH1A2, ALPG, ALPI, ALPL, ALPP, BCKDHB, CAT, CBR1, CBR3, CMAS, DHRS4, DMGDH, ECHS1, FASN, GGT1, GGT5, GGT7, GGTLC2, GGTLC3, HADHA, HADHB, HMGCS1, HMGCS2, LOC102724197, MAGEA2B, MECR, OXSM, PDPR, PECR, PGD, PHGDH, PTGR3, SHMT1, SHMT2, TMEM91, UBAC2
Column: 12859_2019_2685_MOESM5_ESM.xlsx-REW-Unnamed_1
Caption: the cellular functions involved, and their putative alteration in obese cancer patients. The top **5**  Enrichment analysis of top 50 rewired nodes of tp4 and tp5 central reference gene-based networks, obtained by the union and comparison between lean and obese networks. The list of the rewired genes and the relative Dn-scores is also provided. (XLSX 17.6 kb)

Genes (49): ABTB2, ACAA1, ACADL, ACADM, AGK, CAT, DEGS1, DEGS2, DHTKD1, DLST, EHHADH, EPX, ETNK1, ETNK2, FASN, HADH, HADHA, HSD17B10, HSD17B4, HSD17B7, LPO, MPO, MSMO1, OGDH, OGDHL, OXSM, PDHX, PEMT, PGD, PHGDH, PTGR3, PXDN, PXDNL, SHMT1, SHMT2, SLC17A3, SLC17A7, SLC25A14, SLC25A27, SLC38A1, SLC38A2, SLC38A4, SLC38A5, SLC6A14, TPO, UBAC2, UCP1, UCP2, UCP3
Column: 12859_2019_2685_MOESM5_ESM.xlsx-REW-Unnamed_3

Genes (27): AASS, ACAT1, ACSL4, ACSS3, ADH5, ADHFE1, AK5, AKR1C2, ALDH1A2, AQP8, CMPK1, CPT1A, CRAT, FH, HMGCL, HSD17B6, NME2, SLC16A8, SLC22A5, SLC25A10, SLC25A11, SLC25A19, SLC7A10, SLC7A2, SLC7A5, SLCO2A1, SUCLA2
Column: 12859_2019_2685_MOESM3_ESM.xlsx-tp4_od_rxn-Unnamed_2
Caption: were associated with transport reactions driven by SLC (Solute Carrier) gene family (Additional file **3**)  Tables of the flux rates output having either opposite direction or same direction with abs(log 2FC) ≥ 1 in lean and obese metabolic network. For each table of fluxes, we also provided the table with the expression values (mean and SD) of the associated genes. (XLSX 304 kb)

Genes (16): ABCA1, ACSBG1, ACSS2, ADH6, AKR1C1, ALDH1A1, CPT1C, NME1, NME3, RBP3, SCCPDH, SLC16A6, SLC3A2, SLC7A10, SLC7A8, SUCLG1
Column: 12859_2019_2685_MOESM3_ESM.xlsx-tp4_od_rxn-Unnamed_3

Genes (11): ACSL3, ACSS1, ADH1A, AKR1C3, CPT1B, NME4, RDH5, SLC16A7, SLC3A2, SLC7A5, SUCLG2
Column: 12859_2019_2685_MOESM3_ESM.xlsx-tp4_od_rxn-Unnamed_4

Genes (7): ACSBG2, ADH7, AKR1C4, NME5, RDH16, SLC16A10, SLC16A3
Column: 12859_2019_2685_MOESM3_ESM.xlsx-tp4_od_rxn-Unnamed_5

Genes (5): ADH1B, RLBP1, SLC16A1, SLC27A2, SLC36A1
Column: 12859_2019_2685_MOESM3_ESM.xlsx-tp4_od_rxn-Unnamed_6

Genes (6): ACSL1, ADH5, NME7, SDR16C5, SLC16A4, SLC7A1
Column: 12859_2019_2685_MOESM3_ESM.xlsx-tp4_od_rxn-Unnamed_7

Genes (6): ACSL6, ADH4, DHRS4L2, NME6, SLC16A5, SLC43A1
Column: 12859_2019_2685_MOESM3_ESM.xlsx-tp4_od_rxn-Unnamed_8

Genes (69): AASS, ABCA1, ACAT1, ACSBG1, ACSBG2, ACSL1, ACSL3, ACSL4, ACSL5, ACSL6, ACSS3, ADH1A, ADH1B, ADH1C, ADH5, ADH6, ADH7, AK5, AKR1C1, AKR1C2, AKR1C3, AKR1C4, ALDH1A1, ALDH1A2, AQP8, CMPK1, CPT1A, CPT1B, CRAT, FH, HMGCL, HSD17B6, NME1, NME2, NME3, NME4, NME5, NME6, NME7, RBP3, RDH16, RDH5, RLBP1, SCCPDH, SLC16A1, SLC16A10, SLC16A3, SLC16A4, SLC16A5, SLC16A6, SLC16A7, SLC16A8, SLC22A5, SLC25A10, SLC25A11, SLC27A2, SLC36A1, SLC3A2, SLC43A1, SLC7A1, SLC7A10, SLC7A2, SLC7A5, SLC7A7, SLC7A8, SLCO2A1, SUCLA2, SUCLG1, SUCLG2
Column: 12859_2019_2685_MOESM3_ESM.xlsx-tp4_od_gene_expr-Expression_values_mean_and_standard_deviation_of_genes_associated_to_the_reactions_with_opposite_direction_in_lean_and_obese_tp4

Genes (118): ABCA1, ABCD1, ABHD5, ACAA1, ACACB, ACAD10, ACADM, ACADSB, ACADVL, ACAT2, ACO2, ACOX3, ACSL4, ADHFE1, ADK, ADPGK, AGPS, AHCY, AKR1A1, AKR1B1, ALDH1L2, AQP6, BPNT2, CA12, CA5B, CDIPT, CDS2, CHKB, CHPT1, CMPK1, COX15, CPT1A, CRAT, CRISP3, CS, CYP51A1, DGAT2, DHCR24, DHCR7, DLAT, DLD, EBP, ECH1, EHHADH, ELOVL5, ENO1, FADS2, FAR2, FDFT1, GALM, GAPDHS, GCDH, GGPS1, GNPAT, GPAM, GPD2, HACD3, HADHA, HMGCR, HSD17B10, HSD17B12, HSD17B7, IDH3G, IDI1, ISYNA1, IVD, LBR, LDHA, LDHB, LHPP, LPCAT2, LPL, LSS, MAT2B, MCAT, MDH2, MGLL, MPC1, MSMO1, MTHFD1, MTHFD2, MTR, MVD, MVK, NME2, NSDHL, OGDH, PCYT1B, PDHA1, PEMT, PGAM2, PISD, PLA2G10, PLPP1, PMVK, PNPLA4, PTDSS1, RHAG, SC5D, SCD, SLC16A1, SLC16A8, SLC20A1, SLC22A5, SLC22A9, SLC25A11, SLC25A20, SLC25A3, SLC27A6, SLC2A3, SLC7A5, SLC7A6, SLCO2A1, SOAT1, SQLE, STARD3, TECR, UQCRC1
Column: 12859_2019_2685_MOESM3_ESM.xlsx-tp4_FC-Unnamed_3

Genes (75): ABHD12, ACAD9, ACADL, ACADM, ACO1, ACOX1, ACSBG1, ADH6, AGPAT4, AHCYL2, AKR1A1, AKR1B10, ALDH1L1, CA2, CA5A, CDS1, CEPT1, CHKA, COX6A1, CPT1C, CPT2, DCK, DHTKD1, DLST, ECHS1, ECI1, ELOVL1, ENO3, FABP3, FADS1, FAR1, FASN, FAXDC2, FDPS, GAPDH, GCSH, HADHA, HADHB, HIGD2A, HSD17B10, HSD17B4, IDH3B, IDI2, IMPA1, LIPE, LPCAT3, LPIN2, MAGEA2B, MAT1A, MOGAT3, MPC2, MYO5B, NME3, PCYT1A, PDHA2, PDZD4, PGAM1, PGK1, PLA2G3, PPA2, PRPF31, SCD5, SLC16A6, SLC20A2, SLC22A1, SLC25A29, SLC27A1, SLC2A9, SLC5A1, SLC7A5, SOAT2, TECRL, TM7SF2, UEVLD, UQCR11
Column: 12859_2019_2685_MOESM3_ESM.xlsx-tp4_FC-Unnamed_4

Genes (47): ABCD1, ABHD6, ACAA2, ACADM, ACADS, ACADVL, ACOT2, ACSL3, ADH6, AHCYL1, AMT, AQP8, BPGM, CA9, COX7A2, CPT1B, ECI2, ELOVL4, ENO2, FADS3, GPAT4, HACD1, HADH, IDH3A, IMPA2, LDHC, LPCAT1, MAT2A, MBOAT2, MIA3, MOGAT1, MPC1L, MTHFD2L, NME4, OGDHL, PDHB, PLA2G4C, PLPPR2, PNPLA3, PRUNE1, PTGR3, SLC16A7, SLC25A20, SLC27A1, SLC27A3, SLC2A1, UQCRC2
Column: 12859_2019_2685_MOESM3_ESM.xlsx-tp4_FC-Unnamed_5

Genes (32): ACAD8, ACAD9, ACSBG2, ACSL3, ADH1A, AGPAT5, AQP10, CA14, CD36, COX7A2L, ELOVL3, GLDC, GPAT2, HACD4, HADHA, LDHAL6A, LIPG, LPCAT4, MOGAT2, NME5, PGAM4, PGK2, PLA2G4A, PLPPR4, PPA1, PRPF31, SLC16A3, SLC25A29, SLC27A4, SLC2A11, SLC6A8, UQCRB
Column: 12859_2019_2685_MOESM3_ESM.xlsx-tp4_FC-Unnamed_6

Genes (22): AADAC, ACAD9, ACADL, ACSBG2, ADH7, AGPAT3, AQP5, CA6, COX6B1, DGAT1, ELOVL7, HACD2, LDHAL6B, PLA2G2D, PLPPR3, PNCK, SLC16A1, SLC22A4, SLC27A2, SLC27A3, SLC2A8, UQCRQ
Column: 12859_2019_2685_MOESM3_ESM.xlsx-tp4_FC-Unnamed_7

Genes (19): ACADM, ACADSB, ACSL1, ADH1B, AGPAT2, AQP7, CA1, COX7C, DAGLA, DUSP9, ELOVL6, FABP2, LPIN3, NME7, PLA2G12A, SLC16A4, SLC27A2, SLC5A2, UQCRFS1
Column: 12859_2019_2685_MOESM3_ESM.xlsx-tp4_FC-Unnamed_8

Genes (19): ACAD11, ACSL1, ACSL6, ADH5, AQP3, COX4I2, DAGLB, ECHS1, ELOVL2, FABP1, LPIN1, MBOAT1, NAE1, NME6, PLA2G5, SLC16A5, SLC2A5, SSR4, UQCRH
Column: 12859_2019_2685_MOESM3_ESM.xlsx-tp4_FC-Unnamed_9

Genes (17): ACSL5, ACSL6, ADH4, AKR1B10, AQP2, CA3, COX4I1, CYC1, FABP7, HADHB, LCLAT1, NME1, PLA2G12B, PLPP2, PNLIPRP2, SLC2A12, SRPK3
Column: 12859_2019_2685_MOESM3_ESM.xlsx-tp4_FC-Unnamed_10

Genes (16): ABCA1, ACOT4, ADH1C, ADH4, AGPAT1, AQP4, BCAP31, COX7B, FABP5, HADH, LIPC, NME2, PLA2G2F, PLPP5, SLC2A6, UQCR10
Column: 12859_2019_2685_MOESM3_ESM.xlsx-tp4_FC-Unnamed_11

Genes (14): ACAA2, ACSL5, ADH1C, AGPAT1, AP1G1, AQP1, CEL, COX5B, MT-CYB, PLA2G4D, PLPP3, PLXNB3, SLC27A4, SLC2A2
Column: 12859_2019_2685_MOESM3_ESM.xlsx-tp4_FC-Unnamed_12

Genes (10): ACAD9, AGPAT1, CA4, COX17, FABP6, L1CAM, PLB1, PLPP4, PNLIP, SLC2A14
Column: 12859_2019_2685_MOESM3_ESM.xlsx-tp4_FC-Unnamed_13

Genes (7): AGPAT1, CA7, COX6A2, FABP4, PLA2G4F, PNPLA2, SLC2A4
Column: 12859_2019_2685_MOESM3_ESM.xlsx-tp4_FC-Unnamed_14

Genes (7): AGPAT1, CA5B, COX6B2, FABP12, JMJD7-PLA2G4B, LIPF, SLC2A7
Column: 12859_2019_2685_MOESM3_ESM.xlsx-tp4_FC-Unnamed_15

Genes (7): AGPAT1, CA5A, COX7A1, FABP9, PLA2G1B, PNLIPRP1, SLC2A10
Column: 12859_2019_2685_MOESM3_ESM.xlsx-tp4_FC-Unnamed_16

Genes (5): AGPAT1, CA8, COX6C, PLAAT3, PNLIPRP3
Column: 12859_2019_2685_MOESM3_ESM.xlsx-tp4_FC-Unnamed_17

Genes (311): AADAC, ABCA1, ABCD1, ABHD5, ABHD6, ACAA1, ACAA2, ACACB, ACAD10, ACAD8, ACADL, ACADM, ACADS, ACADSB, ACADVL, ACAT2, ACO1, ACO2, ACOT2, ACOX1, ACOX3, ACSBG1, ACSBG2, ACSL1, ACSL3, ACSL4, ACSL5, ACSL6, ADH1A, ADH1B, ADH1C, ADH5, ADH6, ADH7, ADK, ADPGK, AGPAT1, AGPAT2, AGPAT3, AGPAT4, AGPAT5, AGPS, AHCY, AHCYL1, AHCYL2, AKR1A1, AKR1B1, AKR1B10, ALDH1L1, AMT, AP1G1, AQP1, AQP2, AQP3, AQP4, AQP5, AQP6, AQP7, AQP8, BCAP31, BPGM, BPNT2, CA1, CA12, CA14, CA2, CA3, CA4, CA5A, CA5B, CA6, CA7, CA8, CA9, CD36, CDIPT, CDS1, CDS2, CEL, CEPT1, CHKA, CHKB, CHPT1, CMPK1, COX15, COX17, COX4I1, COX5A, COX5B, COX6A1, COX6A2, COX6B1, COX6C, COX7A1, COX7A2, COX7A2L, COX7B, COX7C, COX8A, CPT1A, CPT1B, CPT2, CRAT, CRISP3, CS, CYC1, CYP51A1, DAGLA, DCK, DGAT1, DHCR24, DHCR7, DHTKD1, DLAT, DLD, DUSP9, EBP, ECH1, ECHS1, ECI1, ECI2, EHHADH, ELOVL1, ELOVL2, ELOVL4, ELOVL5, ELOVL6, ENO1, ENO2, ENO3, FABP1, FABP2, FABP3, FABP4, FABP5, FABP6, FABP7, FADS1, FADS2, FADS3, FAR2, FASN, FAXDC2, FDFT1, FDPS, GAPDH, GAPDHS, GCDH, GCSH, GGPS1, GLDC, GNPAT, GPD2, HADH, HADHA, HADHB, HIGD2A, HMGCR, HSD17B10, HSD17B12, HSD17B4, HSD17B7, IDH3A, IDH3B, IDH3G, IDI1, IDI2, IMPA1, IMPA2, ISYNA1, IVD, JMJD7-PLA2G4B, L1CAM, LBR, LDHA, LDHAL6B, LDHB, LDHC, LHPP, LIPC, LIPE, LIPF, LIPG, LPCAT1, LPCAT3, LPCAT4, LPIN1, LPIN2, LPL, LSS, MAT1A, MAT2A, MAT2B, MBOAT2, MCAT, MDH2, MGLL, MIA3, MOGAT2, MPC1, MPC2, MSMO1, MTHFD1, MTHFD2, MTHFD2L, MTR, MVD, MVK, NAE1, NME1, NME2, NME3, NME4, NME5, NME6, NME7, NSDHL, OGDH, OGDHL, PCYT1A, PCYT1B, PDHA1, PDHA2, PDHB, PEMT, PGAM1, PGAM2, PGK1, PGK2, PISD, PLA2G10, PLA2G12A, PLA2G1B, PLA2G2A, PLA2G2D, PLA2G2E, PLA2G2F, PLA2G3, PLA2G4A, PLA2G4C, PLA2G5, PLA2G6, PLAAT3, PLXNB3, PMVK, PNLIP, PNLIPRP1, PNLIPRP2, PNPLA2, PNPLA3, PNPLA4, PPA1, PPA2, PRPF31, PRUNE1, PTDSS1, RHAG, SCD, SCD5, SLC16A1, SLC16A3, SLC16A4, SLC16A5, SLC16A6, SLC16A7, SLC16A8, SLC20A1, SLC20A2, SLC22A1, SLC22A4, SLC22A5, SLC25A11, SLC25A20, SLC25A3, SLC27A2, SLC27A3, SLC27A6, SLC2A1, SLC2A10, SLC2A11, SLC2A14, SLC2A2, SLC2A3, SLC2A4, SLC2A5, SLC2A6, SLC2A8, SLC2A9, SLC5A1, SLC5A2, SLC6A8, SLC7A5, SLC7A6, SLCO2A1, SOAT1, SOAT2, SQLE, SRPK3, SSR4, STARD3, TECR, TM7SF2, UEVLD, UQCR10, UQCR11, UQCRB, UQCRC1, UQCRC2, UQCRFS1, UQCRH, UQCRQ
Column: 12859_2019_2685_MOESM3_ESM.xlsx-tp4_FC_gene_expr-Expression_values_mean_and_standard_deviation_of_genes_associated_to_the_reactions_with_log2FC_between_lean_and_obese_tp4

Genes (22): ACSL4, ACSS3, ADH5, ADHFE1, AK2, AK5, AKR1A1, ATG9B, CMPK1, CPT1A, CRAT, HMGCL, NME2, SLC16A8, SLC22A5, SLC25A16, SLC25A19, SLC25A20, SLC7A2, SLC7A5, SLCO2A1, SUCLA2
Column: 12859_2019_2685_MOESM3_ESM.xlsx-tp5_od_rxn-Unnamed_2

Genes (16): ABCA1, ACADVL, ACSBG1, ACSS2, ADH6, CPT1C, CPT2, NME1, NME3, SLC16A6, SLC25A29, SLC4A5, SLC7A10, SLC7A8, SUCLG1, TXNRD2
Column: 12859_2019_2685_MOESM3_ESM.xlsx-tp5_od_rxn-Unnamed_3

Genes (11): ACSL3, ACSS1, ADH1A, CPT1B, NME4, SLC16A7, SLC3A2, SLC7A5, SUCLG2, TAF9, TXNRD3
Column: 12859_2019_2685_MOESM3_ESM.xlsx-tp5_od_rxn-Unnamed_4

Genes (8): ACOX3, ACSBG2, ADH7, NME5, SLC16A10, SLC16A3, SLC36A1, TXNRD1
Column: 12859_2019_2685_MOESM3_ESM.xlsx-tp5_od_rxn-Unnamed_5

Genes (6): ADH1B, AK1, SLC16A1, SLC27A2, SLC36A1, SLC7A1
Column: 12859_2019_2685_MOESM3_ESM.xlsx-tp5_od_rxn-Unnamed_6

Genes (7): ACADM, ACSL1, ADH5, NME7, SLC16A4, SLC43A1, SLC7A1
Column: 12859_2019_2685_MOESM3_ESM.xlsx-tp5_od_rxn-Unnamed_7

Genes (7): ACSL6, ADH4, AK7, NME6, SLC16A5, SLC43A1, SLC7A7
Column: 12859_2019_2685_MOESM3_ESM.xlsx-tp5_od_rxn-Unnamed_8

Genes (6): ACSL5, ADH1C, AK3, NME1, SLC7A3, SLC7A7
Column: 12859_2019_2685_MOESM3_ESM.xlsx-tp5_od_rxn-Unnamed_9

Genes (67): ABCA1, ACAD8, ACADM, ACADVL, ACOX3, ACSBG1, ACSBG2, ACSL1, ACSL3, ACSL4, ACSL5, ACSL6, ACSS3, ADH1A, ADH1B, ADH1C, ADH5, ADH6, ADH7, AK1, AK2, AK4, AK5, AKR1A1, CMPK1, CPT1A, CPT1B, CPT2, CRAT, HMGCL, NME1, NME2, NME3, NME4, NME5, NME6, NME7, SLC16A1, SLC16A10, SLC16A3, SLC16A4, SLC16A5, SLC16A6, SLC16A7, SLC16A8, SLC22A5, SLC25A16, SLC25A20, SLC27A2, SLC36A1, SLC3A2, SLC43A1, SLC4A5, SLC7A1, SLC7A10, SLC7A2, SLC7A5, SLC7A7, SLC7A8, SLCO2A1, SUCLA2, SUCLG1, SUCLG2, TAF9, TXNRD1, TXNRD2, TXNRD3
Column: 12859_2019_2685_MOESM3_ESM.xlsx-tp5_od_gene_expr-Expression_values_mean_and_standard_deviation_of_genes_associated_to_the_reactions_with_opposite_direction_in_lean_and_obese_tp5

Genes (114): ABCA1, ABCD1, ABHD5, ACAA1, ACACB, ACAD10, ACADM, ACADSB, ACADVL, ACAT1, ACAT2, ACO2, ACOX3, ACSL4, ADHFE1, ADK, ADPGK, AGPS, AHCY, AK5, AKR1B1, ALDH1L2, ALDH3A1, AQP6, BPNT2, CA5B, CAT, CDIPT, CDS2, CHKB, CHPT1, CMPK1, COX15, CPT1A, CRAT, CS, CYP51A1, DECR1, DGAT2, DHCR24, DHCR7, DUOX1, EBP, ECH1, EHHADH, ELOVL5, ETFB, FADS2, FAR2, FDFT1, GALM, GCDH, GGPS1, GPAM, GPD2, GPX7, GSR, HACD3, HADHA, HMGCR, HMGCS1, HSD17B10, HSD17B12, HSD17B7, IDH3G, IDI1, ISYNA1, LBR, LDHA, LDHB, LHPP, LPCAT2, LPL, LSS, MAT2B, MCAT, MDH2, MGLL, MSMO1, MTHFD1, MTR, MVD, MVK, NME2, NSDHL, PCYT1B, PISD, PLA2G10, PLPP1, PMVK, PNPLA4, PTDSS1, RHAG, SC5D, SCD, SLC16A1, SLC16A8, SLC22A5, SLC22A9, SLC25A20, SLC25A5, SLC27A6, SLC2A3, SLC7A10, SLC7A2, SLC7A5, SLC7A6, SLCO2A1, SOAT1, SQLE, STARD3, TECR, TPI1, UQCRC1
Column: 12859_2019_2685_MOESM3_ESM.xlsx-tp5_fc-Unnamed_3

Genes (73): ABCA1, ABHD12, ABTB2, ACAD9, ACADL, ACADM, ACO1, ACOX1, ACSBG1, ADH6, AGPAT4, AHCYL2, AKR1A1, AKR1B10, ALDH1L1, ALDH3B2, CA5A, CDS1, CEPT1, CHKA, COX6A1, CPT1C, CPT2, DCK, DECR2, DUOX2, ECHS1, ECI1, ELOVL1, ETFA, FABP3, FADS1, FAR1, FASN, FAXDC2, FDPS, HADHA, HADHB, HIGD2A, HMGCS2, HSD17B10, HSD17B4, IDH3B, IDI2, IMPA1, LIPE, LPCAT3, LPIN2, MAT1A, MOGAT3, MYO5B, NME3, PCYT1A, PDZD4, PLA2G3, PPA2, PRDX1, SCD5, SLC16A6, SLC22A1, SLC25A29, SLC25A4, SLC27A1, SLC2A9, SLC3A2, SLC5A1, SLC7A5, SLC7A8, SOAT2, TECRL, TM7SF2, UEVLD, UQCR11
Column: 12859_2019_2685_MOESM3_ESM.xlsx-tp5_fc-Unnamed_4

Genes (43): ABCD1, ABHD6, ACAA2, ACADM, ACADS, ACADVL, ACOT2, ACSL3, ADH6, AHCYL1, ALDH1A3, AQP8, COX7A2, CPT1B, ECI2, ELOVL4, FADS3, GPAT4, HACD1, HADH, IDH3A, IMPA2, LDHC, LPCAT1, MAT2A, MBOAT2, MOGAT1, NME4, PLA2G4C, PLPPR2, PNPLA3, PRDX6, PRUNE1, PTGR3, SDHC, SLC16A7, SLC25A20, SLC25A6, SLC27A1, SLC27A3, SLC2A1, SLC7A5, UQCRC2
Column: 12859_2019_2685_MOESM3_ESM.xlsx-tp5_fc-Unnamed_5

Genes (30): ACAD8, ACAD9, ACSBG2, ACSL3, ADH1A, AGPAT5, AQP10, CD36, COX7A2L, ELOVL3, ETFDH, GPAT2, HACD4, HADHA, LDHAL6A, LIPG, LPCAT4, MOGAT2, NME5, PLA2G4A, PLPPR4, PPA1, PRDX5, SLC16A10, SLC16A3, SLC25A29, SLC27A4, SLC2A11, SLC6A8, UQCRB
Column: 12859_2019_2685_MOESM3_ESM.xlsx-tp5_fc-Unnamed_6

Genes (23): AADAC, ACAD9, ACADL, ACSBG2, ADH7, AGPAT3, AQP5, COX6B1, DGAT1, ELOVL7, GPX8, HACD2, LDHAL6B, PLA2G2D, PLPPR3, PNCK, SLC16A1, SLC22A4, SLC27A2, SLC27A3, SLC2A8, SLC36A1, UQCRQ
Column: 12859_2019_2685_MOESM3_ESM.xlsx-tp5_fc-Unnamed_7

Genes (20): ACADM, ACADSB, ACSL1, ADH1B, AGPAT2, AQP7, COX7C, DAGLA, DUSP9, ELOVL6, FABP2, LPIN3, NME7, PLA2G12A, PRDX3, SLC16A4, SLC27A2, SLC5A2, SLC7A1, UQCRFS1
Column: 12859_2019_2685_MOESM3_ESM.xlsx-tp5_fc-Unnamed_8

Genes (20): ACAD11, ACSL1, ACSL6, ADH5, AQP3, COX4I2, DAGLB, ECHS1, ELOVL2, FABP1, GPX4, LPIN1, MBOAT1, NME6, PLA2G5, SLC16A5, SLC2A5, SLC43A1, SSR4, UQCRH
Column: 12859_2019_2685_MOESM3_ESM.xlsx-tp5_fc-Unnamed_9

Genes (18): ACSL5, ACSL6, ADH4, AKR1B10, AQP2, COX4I1, CYC1, FABP7, HADHB, LCLAT1, NME1, PLA2G12B, PLPP2, PNLIPRP2, PRDX2, SLC2A12, SLC7A7, SRPK3
Column: 12859_2019_2685_MOESM3_ESM.xlsx-tp5_fc-Unnamed_10

Genes (17): ACOT4, ADH1C, ADH4, AGPAT1, AQP4, BCAP31, COX7B, FABP5, GPX2, HADH, LIPC, NME2, PLA2G2F, PLPP5, SLC2A6, SLC7A3, UQCR10
Column: 12859_2019_2685_MOESM3_ESM.xlsx-tp5_fc-Unnamed_11

Genes (15): ACAA2, ACSL5, ADH1C, AGPAT1, AQP1, CEL, COX5B, GPX6, MT-CYB, PLA2G4D, PLPP3, PLXNB3, SLC27A4, SLC2A2, SLC43A2
Column: 12859_2019_2685_MOESM3_ESM.xlsx-tp5_fc-Unnamed_12

Genes (11): ACAD9, AGPAT1, COX17, FABP6, GPX3, L1CAM, PLB1, PLPP4, PNLIP, SLC2A14, SLC3A2
Column: 12859_2019_2685_MOESM3_ESM.xlsx-tp5_fc-Unnamed_13

Genes (7): AGPAT1, COX6A2, FABP4, GPX5, PLA2G4F, PNPLA2, SLC2A4
Column: 12859_2019_2685_MOESM3_ESM.xlsx-tp5_fc-Unnamed_14

Genes (7): AGPAT1, COX6B2, FABP12, GPX1, JMJD7-PLA2G4B, LIPF, SLC2A7
Column: 12859_2019_2685_MOESM3_ESM.xlsx-tp5_fc-Unnamed_15

Genes (6): AGPAT1, COX7A1, FABP9, PLA2G1B, PNLIPRP1, SLC2A10
Column: 12859_2019_2685_MOESM3_ESM.xlsx-tp5_fc-Unnamed_16

Genes (301): AADAC, ABCA1, ABCD1, ABHD5, ABHD6, ACAA1, ACAA2, ACACB, ACAD10, ACAD8, ACADL, ACADM, ACADS, ACADSB, ACADVL, ACAT2, ACO1, ACO2, ACOT2, ACOX1, ACOX3, ACSBG1, ACSBG2, ACSL1, ACSL3, ACSL4, ACSL5, ACSL6, ADH1A, ADH1B, ADH1C, ADH5, ADH6, ADH7, ADK, ADPGK, AGPAT1, AGPAT2, AGPAT3, AGPAT4, AGPAT5, AGPS, AHCY, AHCYL1, AHCYL2, AKR1A1, AKR1B1, AKR1B10, ALDH1L1, AP1G1, AQP1, AQP2, AQP3, AQP4, AQP5, AQP6, AQP7, AQP8, BCAP31, BPGM, BPNT2, CA1, CA12, CA14, CA2, CA3, CA4, CA5A, CA5B, CA6, CA7, CA8, CA9, CD36, CDIPT, CDS1, CDS2, CEL, CEPT1, CHKA, CHKB, CHPT1, CMPK1, COX15, COX17, COX4I1, COX5A, COX5B, COX6A1, COX6A2, COX6B1, COX6C, COX7A1, COX7A2, COX7A2L, COX7B, COX7C, COX8A, CPT1A, CPT1B, CPT2, CRAT, CRISP3, CS, CYC1, CYP51A1, DAGLA, DCK, DGAT1, DHCR24, DHCR7, DHTKD1, DLAT, DUSP9, EBP, ECH1, ECHS1, ECI1, ECI2, EHHADH, ELOVL1, ELOVL2, ELOVL4, ELOVL5, ELOVL6, ENO1, ENO2, ENO3, FABP1, FABP2, FABP3, FABP4, FABP5, FABP6, FABP7, FADS1, FADS2, FADS3, FAR2, FASN, FAXDC2, FDFT1, FDPS, GAPDH, GAPDHS, GCDH, GGPS1, GNPAT, GPD2, HADH, HADHA, HADHB, HIGD2A, HMGCR, HSD17B10, HSD17B12, HSD17B4, HSD17B7, IDH3A, IDH3B, IDH3G, IDI1, IDI2, IMPA1, IMPA2, ISYNA1, JMJD7-PLA2G4B, L1CAM, LBR, LDHA, LDHAL6B, LDHB, LDHC, LHPP, LIPC, LIPE, LIPF, LIPG, LPCAT1, LPCAT3, LPCAT4, LPIN1, LPIN2, LPL, LSS, MAT1A, MAT2A, MAT2B, MBOAT2, MCAT, MDH2, MGLL, MIA3, MOGAT2, MPC1, MPC2, MSMO1, MTHFD1, MTR, MVD, MVK, NAE1, NME1, NME2, NME3, NME4, NME5, NME6, NME7, NSDHL, OGDH, OGDHL, PCYT1A, PCYT1B, PDHA1, PDHA2, PDHB, PEMT, PGAM1, PGAM2, PGK1, PGK2, PISD, PLA2G10, PLA2G12A, PLA2G1B, PLA2G2A, PLA2G2D, PLA2G2E, PLA2G2F, PLA2G3, PLA2G4A, PLA2G4C, PLA2G5, PLA2G6, PLAAT3, PLXNB3, PMVK, PNLIP, PNLIPRP1, PNLIPRP2, PNPLA2, PNPLA3, PNPLA4, PPA1, PPA2, PRUNE1, PTDSS1, RHAG, SCD, SCD5, SLC16A1, SLC16A3, SLC16A4, SLC16A5, SLC16A6, SLC16A7, SLC16A8, SLC20A1, SLC20A2, SLC22A1, SLC22A4, SLC22A5, SLC25A20, SLC27A2, SLC27A3, SLC27A6, SLC2A1, SLC2A10, SLC2A11, SLC2A14, SLC2A2, SLC2A3, SLC2A4, SLC2A5, SLC2A6, SLC2A8, SLC2A9, SLC5A1, SLC5A2, SLC6A8, SLC7A5, SLC7A6, SLCO2A1, SOAT1, SOAT2, SQLE, SRPK3, SSR4, STARD3, TECR, TM7SF2, UEVLD, UQCR10, UQCR11, UQCRB, UQCRC1, UQCRC2, UQCRFS1, UQCRH, UQCRQ
Column: 12859_2019_2685_MOESM3_ESM.xlsx-tp5_FC_gene_expr-LOG2FC_1

Paper: PMC6471692
